Paper: PMC2413192
Source: Rummagene, which extracts columns of genes from supplementary tables. Genes are given as human symbols even where the study used another organism, and not in the table's order.

Column: ndt-0102-125.nxml--Disease_name
Caption: we summarize the information already gained about the most intensively studied ataxia genes (see **Table 2**)  Chromosomal localization and protein products of genes involved in spinocerebellar ataxiasSCA1SCA2MJDSCA4SCA5CACNA1ASCA7SCA8–SCA10SCA11SCA12SCA13PRKCGSCA15SCA16TBP
Genes (17): ATXN1, ATXN10, ATXN3, ATXN7, CACNA1A, ITPR1, KCNC3, KCND3, PLEKHG4, PNPT1, PPP2R2B, PRKCG, SPTBN2, TBP, TMEM240, TTBK2, TWNK

Column: ndt-0102-125.nxml--Gene
Genes (14): ATXN1, ATXN10, ATXN3, ATXN7, CACNA1A, ITPR1, KCNC3, PLEKHG4, PPP2R2B, PRKCG, SPTBN2, TBP, TTBK2, TWNK
